Gene lists read by software from the paper's tables and supplementary files (Rummagene). Names were converted to human gene symbols, whatever the organism studied; row order is not kept.

Genes (20): IKBKG PAK5 CEP131 SSX2IP RARS2 HYOU1 ANKRD26 EPHB6 PLD5 CEP72 STX12 ZBED5 NLGN4X HEATR1 OFD1 PMS1 CEP290 CEP120 DCTN2 ZNF45
Column: fmolb-12-1622496.nxml-TABLE_1-Entity_1

Paper: PMC12370488
